Paper: PMC13623012
Gene lists read by software from the paper's tables and supplementary files (Rummagene). Names were converted to human gene symbols, whatever the organism studied; row order is not kept.

Column: v1.xml-Table_1-Biomarker; v1.xml-Table_5-Biomarker
Genes (11): CCL13 CCL17 CCL20 CCL26 CCL7 CDH3 CXCL1 EZR MMP12 SELE TSLP
